Paper: PMC6510766
Gene lists read by software from the paper's tables and supplementary files (Rummagene). Names were converted to human gene symbols, whatever the organism studied; row order is not kept.

Column: 41389_2019_142_MOESM7_ESM.xlsx-Figure_4-Unnamed_0
Caption: N1 before treatment as a reference profile as described (Supplementary Fig. S7, Supplementary Table **5**)  Supplemetary table 5
Genes (202): STAT3, FOSL2, IRF1, PML, DCP1A, JUN, STAT1, CBX3, NOTCH1, JUND, SUZ12, HSF1, SRF, FOXA1, TEAD4, TBP, RAD21, HNF4A, PRDM14, ARID3A, CDK8, JUNB, NFYB, SMC1A, MAZ, SNAPC1, BCL11A, CEBPA, TCF4, BCOR, STAT2, MAFK, ATF1, NANOG, ONECUT1, TP63, CCNT2, NFKB1, ATRX, KDM5B, BCL6, ESR2, RUNX3, SMAD3, GATAD1, TCF7L2, GATA2, NKX2-1, EGR1, SMAD1, ATF3, USF1, CHD1, TCF12, GPS2, NR2F2, POU2F2, SPI1, SIN3A, USF2, HDAC2, TAF1, TAL1, GTF2B, SMARCB1, SP1, SMARCC2, ETS1, WRNIP1, ELK4, PHF8, RCOR1, PRDM1, ZBTB7A, CTCFL, MBD4, MTA3, TFAP2A, PAX5, SMAD4, ZEB1, MXI1, SMC3, SMARCC1, BCLAF1, CBFB, BACH1, FOXH1, ZNF76, PBX3, CTCF, REST, FOSL1, MEF2A, GTF2F1, ZNF263, NCOR2, VDR, EZH2, CREB1, NIPBL, CEBPB, BHLHE40, RELA, CTBP2, BRCA1, NKX3-1, KLF4, SP2, IRF3, BRD3, AR, SREBF1, GABPA, STAT5B, FOXM1, SAP30, STAG1, ESR1, TAF3, ATF2, RXRA, BRD2, BCL3, CTNNB1, RUNX1T1, TFAP2C, ERG, NFATC1, NFYA, TBL1XR1, UBTF, SIX5, E2F6, NR3C1, KDM5A, ARNT, THAP1, IRF4, IKZF1, FOXA2, TP53, SMARCA4, CEBPD, ORC1, NCOR1, ZNF143, HNF4G, E2F4, GTF3C2, ZKSCAN1, CHD2, FLI1, BRD4, MEF2C, SP4, GATA3, BATF, MAX, RBPJ, TRIM28, E2F7, PGR, RUNX1, ELK1, PPARG, MED12, FOXP1, MEIS1, ELF5, EBF1, HMGN3, RFX5, RAC3, ETV1, TCF3, PRAME, NRF1, NFE2, GATA1, MAFF, CDK9, HDAC1, HDAC8, MYC, CDX2, MYBL2, RBBP5, SETDB1, FOS, TAF7, FOXP2, RUNX2, ZBTB33, STAT5A, TAF2, NR2C2, NCOA1, ELF1, POU5F1, YY1, E2F1
